Paper: PMC9221530
Gene lists read by software from the paper's tables and supplementary files (Rummagene). Names were converted to human gene symbols, whatever the organism studied; row order is not kept.

Column: cancers-14-02984.nxml--Mutation
Caption: We further compared the differences in mutations between the two groups. As shown in **Table 4**  Associations of mutations and BM fibrosis progressionTET2DNMT3ASETBP1ASXL1ROBO1SF3B1RUNX1JAKA2KIF20BU2AF1ANKRD11MPLIDH1/2BCORITIH3TP53ROBO2ZRSR2PTPRDUPF3ADHX9GATA2EZH2STAG2KMT2DNRAS/KRASCALR
Genes (24): CALR, SF3B1, ANKRD11, DHX9, DNMT3A, ITIH3, KIF20B, EZH2, UPF3A, STAG2, ZRSR2, TP53, ROBO2, SETBP1, BCOR, KMT2D, U2AF1, ASXL1, GATA2, MPL, TET2, RUNX1, ROBO1, PTPRD
